Paper: PMC12447919
Gene lists read by software from the paper's tables and supplementary files (Rummagene). Names were converted to human gene symbols, whatever the organism studied; row order is not kept.

Column: mmc3.docx-0-Gene
Genes (5): CXCL12, THY1, TGFBR1, FZD6, FGFR2
